Source: Rummagene, which extracts columns of genes from supplementary tables. Genes are given as human symbols even where the study used another organism, and not in the table's order.

Genes (35): SRC, PLA2G4A, TCF4, FYN, OCLN, CREB5, MEF2C, FRK, LPGAT1, PIP5K1C, NRF1, PRKACB, EYA2, TCF12, LIMK2, CCRL2, PTGS1, PRL, PDE4D, TBXAS1, PIK3C3, IL33R, GPD2, GNAL, LYZ, CTNND1, P2RY10, CCR6, LTB4R, FGR, CLOCK, TSC1, ESR1, C5AR2, GNG7
Column: 13148_2024_1683_MOESM7_ESM.xlsx-Hypermethylated-Unnamed_8

Genes (27): PPP2R2B, IL15, FER, PRKACB, MBOAT4, NR1H3, CATSPER4, PRKAR1B, CTNND1, PPP1R12B, FRK, PALS2, CCRL2, PKIB, CPT1A, IL33R, GNG7, LIMK2, SRC, CHRM2, TCF4, CRHR1, PTEN, PPARA, PIK3C3, FYN, NUP50
Column: 13148_2024_1683_MOESM7_ESM.xlsx-Hypermethylated-Unnamed_9

Genes (25): CHRM2, CCR6, PDK1, PIK3C3, CHRM3, GAB2, PRKAR1B, GNAL, MEF2C, PRKACB, TBXAS1, TCF4, NCOA2, SRC, DNAJC5, GOT2, TRIM24, PPP2R2B, PTEN, NR1H4, FYN, NCK1, HTR4, H1-0, LPAR3
Column: 13148_2024_1683_MOESM7_ESM.xlsx-Hypermethylated-Unnamed_10

Genes (26): PRKAR1B, GNG7, PLCH1, PRKACB, WNT5B, RAPGEF3, TEC, CHRM3, NR1I2, CCRL2, HTR4, RNF125, STYK1, PIK3C3, PTPN13, GNAL, LPAR6, EPHB6, CREB5, SCN1A, SRC, NDUFS2, MTMR3, PPP2R2B, H1-0, YWHAG
Column: 13148_2024_1683_MOESM7_ESM.xlsx-Hypermethylated-Unnamed_11

Genes (26): PDK1, TCF4, FGR, RARG, LTB4R, NGF, PTEN, PPARA, SEMA5A, RAPGEF3, TAS2R1, CHUK, MIP, PRKAR1B, CRHR1, CHRM2, GNG7, PRKACB, NDUFS2, PDE2A, PDE11A, RASGRP1, SMAD2, SDCBP, TEC, NRF1
Column: 13148_2024_1683_MOESM7_ESM.xlsx-Hypermethylated-Unnamed_12

Genes (22): FYN, TNK2, CNGA1, PDE2A, SEMA6A, PRKACB, RAPGEF3, PER1, PDE4D, PCNA, YWHAG, PRKAR1B, SRC, SP1, CHRM3, CYSLTR2, PIK3C3, TAS2R16, NR1H3, SLC8A1, PDE11A, LRP5
Column: 13148_2024_1683_MOESM7_ESM.xlsx-Hypermethylated-Unnamed_13

Genes (16): SRC, PRKAR1B, PRKACB, PDE4D, YWHAG, PLCH1, PRL, CREB5, SMARCA2, TEC, NR1H4, PLA2G4A, PIK3C3, PDE2A, EDNRA, NLGN1
Column: 13148_2024_1683_MOESM7_ESM.xlsx-Hypermethylated-Unnamed_14

Genes (14): ELMO1, PDK1, PDE4D, SLC2A5, PIK3C3, PRKACB, SMAD2, CRHR1, SRC, FFAR2, TSC1, PLCH1, SLCO1B1, PRKAR1B
Column: 13148_2024_1683_MOESM7_ESM.xlsx-Hypermethylated-Unnamed_15

Genes (10): FCER1A, TCF4, PRKACB, GNG7, SRC, PPP1R12B, PRKAR1B, PPARA, CYSLTR2, PKIB
Column: 13148_2024_1683_MOESM7_ESM.xlsx-Hypermethylated-Unnamed_16

Genes (8): SRC, PRKAR1B, SIRT5, FFAR2, GPR21, RAPGEF3, EDNRA, PRKACB
Column: 13148_2024_1683_MOESM7_ESM.xlsx-Hypermethylated-Unnamed_17

Genes (10): EYA2, GPR55, SP1, FFAR2, RASGRP1, RAB5B, PRKAR1B, FGR, SRC, PTEN
Column: 13148_2024_1683_MOESM7_ESM.xlsx-Hypermethylated-Unnamed_18

Genes (10): STYK1, PTEN, PTPN1, RASGRP1, FYN, RAPGEF3, GNAL, GPR84, SMAD2, FFAR2
Column: 13148_2024_1683_MOESM7_ESM.xlsx-Hypermethylated-Unnamed_19

Genes (8): SRC, GNG7, GAB2, TEC, SP1, HCRTR2, FYN, PTPN13
Column: 13148_2024_1683_MOESM7_ESM.xlsx-Hypermethylated-Unnamed_20

Genes (8): SYN1, TCF4, TNK2, PTPRB, HRH1, GNAL, SRC, GPR21
Column: 13148_2024_1683_MOESM7_ESM.xlsx-Hypermethylated-Unnamed_21

Genes (7): ZP3, GNG7, WNT5B, SYT14, PTPRD, GPR55, HTR4
Column: 13148_2024_1683_MOESM7_ESM.xlsx-Hypermethylated-Unnamed_22

Genes (12): SLC1A5, GATA4, GTF2A1, EEF2, TXNRD1, MEX3B, PIK3R5, GALK2, CSGALNACT2, HLCS, AKT1S1, BCL2
Column: 13148_2024_1683_MOESM7_ESM.xlsx-Hypomethylated-Molecules

Genes (12): EIF2AK2, SOX2, TCF4, TAF10, MRTFA, GHR, PAX6, MEF2D, BCL2, TFRC, PIK3R5, DPF1
Column: 13148_2024_1683_MOESM7_ESM.xlsx-Hypomethylated-Unnamed_4

Genes (7): SOX2, PIK3R5, EEF2, TXNRD1, IL21R, GHR, TCF4
Column: 13148_2024_1683_MOESM7_ESM.xlsx-Hypomethylated-Unnamed_5

Genes (7): TCF4, PIK3R5, RPL14, RCAN2, IL27RA, GTF2A1, SLC1A5
Column: 13148_2024_1683_MOESM7_ESM.xlsx-Hypomethylated-Unnamed_6

Genes (86): GTF3C6, NRCAM, DPP8, ITCH, NUDT3, RNF2, GALK2, CPA2, ZNF860, HAVCR1, BAZ2B, APBB1IP, SPMIP10, CYB5R2, ANO3, RARB, HMSD, C8B, MAK, ASB8, EYA3, CSNK2A1, OR1A1, ZC3H11D, DIO1, ZNF138, KLF17, FAM228B, UPK1A, SCMH1, CPEB1, HLCS, PGLS, MSH4, FILIP1L, TAOK1, RASSF8, DAG1, TATDN2, KRTAP4-1, TNFRSF9, ZKSCAN8, OR11A1, USP14, OSBPL9, FRMPD2, ZDHHC5, DNMBP, ZNF350, IPO7, ZNF611, CDC25B, LPAR6, MKRN2OS, AIG1, SFMBT1, CATSPER2, ARHGEF4, LRRC43, APOF, FBXO34, SLC35E2B, KIAA1958, CALCR, ARHGAP12, ZNF233, C1orf210, FBXW8, ZNF148, IQCF3, SH3D19, MUL1, OSBP2, FRS2, R3HDM2, LYNX1, STK31, RMI1, ZNF574, SLC18A1, YES1, RTP4, SORBS1, GET1, KCNN2, PAK2
Column: 13148_2024_1683_MOESM8_ESM.xlsx-Filt_0_1_DOWN-gene

Genes (50): CIMIP2B, CLPB, SKA2, UBQLN1, TNFAIP8, ACOT4, FAM53C, RPL14, TAX1BP1, HS3ST3A1, MORF4L2, NFYC, THAP1, MRTFA, CSGALNACT2, ULK1, ZNF571, SYS1, NIPSNAP3A, CELF4, SND1, TCF4, IL27RA, TAF10, TAMM41, REPIN1, BSN, H2AC12, MTPN, CCDC14, CHMP3, PTRH2, DCPH1, H2AC8, MRPS33, RPF1, MLLT3, PEAK1, MLC1, TENT4A, TBC1D30, OAF, GRID2, MTPAP, AK2, PTPRG, RASGEF1B, SMG8, SH2D3A, ABHD16A
Column: 13148_2024_1683_MOESM8_ESM.xlsx-Filt_0_1_UP-gene

Genes (9): MAK, DIO1, ARHGAP12, DAG1, KLF17, CATSPER2, GALK2, HLCS, PGLS
Column: 13148_2024_1683_MOESM9_ESM.xlsx-Hypomethylated-Molecules

Genes (5): DAG1, KCNN2, YES1, PAK2, ARHGEF4
Column: 13148_2024_1683_MOESM9_ESM.xlsx-Hypomethylated-Unnamed_4

Genes (502): ITCH, PCDHB15, FKBP5, HHLA2, CYFIP1, S100PBP, CTBP2, TTLL4, RUNX3, AFAP1, SLC11A2, ADD3, PHLPP2, SLC26A2, FBXO34, OSBPL9, BIVM, SLFN12L, IL12RB1, ZNF831, KIAA1958, GRM8, DCAF17, HERC4, TRAK1, CDHR5, SMCO3, RHBDL2, DNAJC6, PHETA1, HK1, TXNRD1, FGD4, RASGEF1C, S100A5, RAI2, SLX4, N4BP2, FMO1, LZTFL1, SERTAD1, GET1, COLEC11, OTOF, RASSF8, FBLIM1, RASAL1, SCML1, C1QTNF9, DIDO1, SGCE, RPL6, STK31, RCAN3, ZNF146, RTP4, MAP3K7CL, PGAP1, SOCS5, LPP, R3HDM2, FBXW7, MIEN1, ZBTB21, TLDC2, FBXL13, ZNF664, FAM50B, CASR, ZNF639, PUM1, MPC1, TFRC, ST6GAL1, NPEPL1, HIVEP2, RPS14, PIK3R5, SLC14A2, TXK, ANXA6, AURKC, SRP68, GALK2, ABTB3, C1orf210, FAM124A, TRIM29, SRP19, CTSB, UPK1A, RTL4, PYY, SORD, CLN3, ZNF331, OPTN, TXN2, BRCA1, ERC1, SLC7A1, RASL10B, FADS1, DNMBP, ANKAR, PMEPA1, C6orf132, ANXA2, HMBS, WASF2, NIPA1, HNRNPF, SVIL, GGACT, MUL1, MTFR1, ANKLE2, ZRANB1, DMTF1, HSPB6, FCRL6, MSH4, TAGLN, AQR, RNF8, NAT1, SCMH1, ADGRG4, FAM135A, CSAD, SPON1, WDR70, KDELR3, PCMT1, CALCR, RNF2, ZNF585A, DRG2, TBC1D25, CDX1, ICMT, BEND2, TSPYL1, GTF2B, NDST2, DSE, ZNF350, VPS8, ZNF683, HAMP, DCAF1, PTPN3, OSCAR, PRSS36, PGLS, MTMR3, MGAT4A, BACH2, ASCL4, GNG12, NFAT5, FRRS1L, RBFOX3, RARRES1, SH3D19, PKIG, ADGRG1, CLEC2D, IRF2BP1, HOXA10, PHYH, SERPINB6, FAM163A, MOB1A, NUDT3, GPR19, FAM228B, PFAS, SMAD4, MAMSTR, PIWIL3, YY2, TYK2, DPPA5, STON1-GTF2A1L, TRDMT1, PCGF5, USF3, SGMS1, SHPRH, TMIGD1, SIPA1L3, ITK, EIF2AK2, LIN54, IPO7, SLC13A2, CALHM3, ARGFX, HDGFL1, NECAP2, UGGT2, CYB5R2, SLFN12, ZNF493, TJP3, SFMBT1, ENTPD8, OCEL1, RNF125, HPCAL1, XRCC2, EYA3, FBXO10, UTS2, SORBS1, GTF3C6, LPAR6, ASIC3, TTR, FRMPD2, VRK2, UNC93A, RBM47, IL2RG, TNFRSF9, PDGFRB, MTA3, ESRRB, LRRCC1, METTL18, PPFIA4, ARHGAP12, CDC25B, IL20RA, GAL3ST4, RPS26, ZNF684, AMZ1, WDR59, SAMD1, ASB8, PNPLA8, MEX3B, NEDD4L, SCN5A, FBXW8, ZNF774, HEATR4, ADAD2, TARDBP, FN3K, PTP4A2, FASLG, GLIS1, KRTAP4-1, ZNF148, FBXL18, TAOK1, NIPSNAP1, LCOR, PKIA, POLR1B, FAM170A, IQCF3, IRAK3, USP14, LY6D, CD14, LRP2, OR11A1, CPEB1, HSPD1, CPA2, SLC25A35, GCSAML, RAB27A, ZNF860, TMEM267, LCA5L, AP4S1, RASGEF1A, MAP1A, PTPN1, KCNG1, TP53INP1, ZFAND4, CD8A, SLC18A1, ABHD17A, ENOSF1, SLC7A8, MRPL21, PDCD1, OSBP2, MAK, IRF6, ZKSCAN8, HPD, ARMC6, TACC2, FAM178B, NAA16, MKRN2OS, NAF1, GREB1, NOS1, NREP, ARHGEF4, RAB1B, LRRC43, PCBP3, OAZ1, TEAD4, ATP2C1, MDP1, RBM14, ATP2B4, MTO1, MYT1L, FGF2, LRRC4C, ZBTB40, NRCAM, HLCS, DROSHA, PPEF1, SPMIP10, COA5, TMOD1, SEL1L2, ARHGAP20, ZNF541, FZR1, MEGF11, CCER2, JMY, GRIN2B, SIAE, PCNA, CEACAM19, ATM, PDE4DIP, SLC25A41, HNRNPA1L2, TMEM254, RHEBL1, ZBED4, CDK15, AGAP2, KLF17, HYAL1, PHYHD1, CMKLR2, ZNF138, SNAPIN, AIG1, MMP19, TOP6BL, TNRC6C, ERICH6, OR1A1, DNAJB13, GRHL3, COX6C, ANO3, DPM2, TBL2, AMHR2, ASB10, DAG1, CAB39, FRS2, ZNF233, CALB2, HOMER3, DUXA, TDRD9, DHPS, RHOBTB1, TCHH, CX3CL1, ELFN1, USF1, SYNPO, ZNF574, IL23A, IMPA1, RAB36, ARHGAP45, LATS2, AKR1C4, CSNK2A1, ZDHHC5, ICAM3, SLC35E2B, CATSPER2, USP16, EEF2, GNL3, RPL36A, RORA, HAVCR1, C8B, TAF12, ATXN2, PKD1L3, SLC11A1, WDR43, MARCHF1, MYO18A, CBFA2T3, APOF, ADD1, ZC3H11D, KLHL3, PAK2, SLC16A14, PLEKHA2, ZNF578, C1orf115, PROS1, RAB41, TRERF1, GPR174, BAZ2B, APBB1IP, PLEK, NKAPL, RERE, GNGT1, RNF185, KCNN2, KIAA1671, DIO1, CTSK, GTF2A1, GCNT1, APTX, NUP54, UROS, CHRNA6, GHR, DLGAP2, SYTL2, HMSD, NUAK2, FOXP1, MYBPC1, SCML4, FAM163B, KCNAB3, SEPTIN9, ZNF517, HACL2, ACAD9, NFKBIZ, HOOK2, DPEP3, OR52H1, SKIC3, GJA9, AMY2B, ZNF611, LYRM9, DPP8, MOG, DCAF4L1, ZNF211, SLC1A5, RARB, MUC7, KDM4B, RNASEH2B, TCL1B, PACSIN2, HDLBP, ZNF697, RNF187, SLC51B, TATDN2, LTA, MTUS1, PAG1, SLC5A7, HIVEP3, TMEM31, TM2D1, ELMO3, TMEM67, SLC35A2, DNAH6, ANKRD33, H2AJ, BCL2, TUBA8, TMEM168, PKD2L1, STRA6, ELOF1, MBD3, DYRK1A
Column: 13148_2024_1683_MOESM10_ESM.xlsx-Filt_0_1_DOWN-gene

Genes (419): PIWIL2, TECTB, STARD13, PCDHGA8, RAI1, FGB, LPP, FBXO34, ZMIZ2, RPS9, SLC10A1, MRTFA, PPP1R12B, FRMD6, BPIFB1, ADO, SELENBP1, BAZ2B, ART3, DMAC2, SPATA4, ZC3H8, LDLRAP1, CYRIA, EIF4G3, ASPA, CELF1, PTPRD, PIK3C3, MLIP, TRIM50, CSTA, ATP5F1A, PDK1, CPNE6, OR8U8, CTDNEP1, TMEM52B, ATXN7, OR5V1, SLC8A1, FILIP1L, RNASE12, IL15, GPC6, TCIM, KAT6B, BIN2, RBFOX1, FAM107B, FHL2, VAMP1, AMN, ATP1A1, CHUK, NLRC4, ZNF76, SMARCA2, CNTN1, OR51M1, DLK1, POLE4, TENM1, AMER2, MIP, IKZF5, PIGU, RCAN1, KHDC1, ASH2L, ZNF438, CNTRL, OAS3, CFLAR, IL19, TCF4, KLF5, OGDH, MNDA, MORC3, CPED1, NIPBL, GNAL, SNX25, SRSF4, ALDH5A1, CYSLTR2, OR10P1, SGMS2, FYB1, PAG1, TRIM38, FBXO11, DOK6, LPAR6, FAM131B, LCT, CD44, SP1, ZNF22, ANGPT1, FAM171A2, HCAR1, RANBP17, TAFA2, LYPD6B, ATP8B1, ITGAE, SYN1, TAS2R1, TCAF2, DENND2B, LGALS3, GCNA, CCDC60, PCDHA2, CDC42EP3, NPL, NRCAM, MDH2, PNMA5, IVD, SYNJ2BP-COX16, EXOC2, CTSG, SLF2, DCAF8L2, TLE6, C2CD4A, CPOX, PLD1, FGD3, CLEC5A, MTMR3, ULK1, FXR1, DPY19L3, COQ8A, SPATA31G1, WDR89, LIMCH1, NOD1, AADACL3, ARHGAP24, PPDPFL, FAM114A1, SLC20A2, UBAP1, AKNA, FAM186B, CATSPERG, TRAPPC9, NLGN1, ETFDH, SYNE3, SYS1, STYK1, DDX4, CTBP2, CPT1A, HHLA2, ERMAP, HIC1, TSEN2, KCNA6, OR14A16, RAB5B, KIAA1958, ADNP, PGAP4, DHRS9, GPER1, CHCHD7, PLA2G4A, GFI1, SPSB1, ANXA1, LRRC8B, DYDC2, ESD, ADGRE1, NFKB2, ASAH2, CHRM3, SCAF1, SND1, SEMA5A, TREM1, KANK1, EDNRA, IPO8, RAB27B, NDUFS2, DCXR, TMEM108, GUK1, VGLL4, RIOK1, CP, TEC, RFX3, BMAL1, WDFY3, MTHFS, TMCC1, DNAJC28, HS3ST3A1, CNGA1, GEN1, THAP1, SELENOV, VPS54, ST3GAL6, PROSER2, ABCA6, FRYL, LPAR3, TPTEP2-CSNK1E, ANAPC5, ETS1, PTEN, IBSP, SGCD, BBX, CFAP61, SPRED2, TMC1, SPRY1, NOP58, ZFAT, ZFAND2B, PTAFR, GLRX2, ZNF559, FGFRL1, CORO1C, BCL2L15, KCTD4, PTRH2, TP63, ATG13, NBEA, OR4S1, DCDC2, TSGA13, KLHL8, TANC1, DOC2B, FABP5, TNFAIP6, DEFA4, TNRC6C, TARM1, ZMYND11, GRIK3, TUB, KRTAP23-1, EXOC7, ACO1, PCBP2, UIMC1, CCDC122, TNIP3, PDE2A, MPPED1, NFYC, NR1H4, SNTG1, RHOA, C1QTNF7, AGPAT1, NKX2-8, NCK1, OR6N1, STK38L, TFDP2, FAM168A, SUN1, PRL, ZC3H11A, CHD1L, CTNNA3, ACACA, MAP2, VPS37C, MAP7D2, DBT, CLGN, CPB2, ZFAND6, ST3GAL4, TSTD3P, ADGRG7, GAB2, KRTAP19-5, CYSTM1, MAPK8IP3, GRSF1, LARP7, SYT14, SLC25A40, PLEKHA6, GADD45GIP1, ZHX2, GAS7, ZNF365, ARIH2, LRRC8C, LAX1, INPP4B, CBFA2T3, AMBRA1, ARSA, NTNG2, ID3, SNAP23, BSN, OR6C75, TTC8, CLOCK, OR5D18, OR1Q1, FGD4, RASSF8, LCLAT1, PIGT, LHPP, HOXB3, SRPX2, CRYM, CDK19, IFNE, TRAK2, RBM47, BICRA, BORCS6, OSBPL6, A4GALT, FOXN3, NRG3, POU5F1B, ICA1L, CDYL, ASB15, MARCHF8, SCRT1, ANKRD1, DTNB, HERC4, PIP5K1C, PCDHGB5, CSGALNACT1, VOPP1, SPATS2L, FUT4, PKP4, ZNF445, IL1R1, MAP3K13, OR6B3, ZNF713, CERS3, TSC1, IL18R1, ERI3, FEM1C, IBA57, CLCN3, ELFN2, NUP50, NARF, GPD2, CRYBB2, P2RY12, GPR55, CST8, OOSP2, ANXA6, KSR1, CPNE3, MEAK7, TRIQK, ARMH1, ATXN1, PRKACB, GHRL, LAMA4, SERPINB2, PTPN13, UPP1, BCORL1, PRR27, CSF3R, STAMBPL1, PRG2, PCGF3, SNX14, SMC6, OR7D2, SLC37A3, DPH6, NUDT5, TAS2R16, PPBP, ITGBL1, PPARA, HP1BP3, NRF1, SLC17A2, LYZ, OPTN, DCUN1D3, ESPN, PDE4D, A1CF, TTC31, SERPINB7, DENND1B, PGLYRP4
Column: 13148_2024_1683_MOESM10_ESM.xlsx-Filt_0_1_UP-gene

Genes (26): ATP8B1, IL15, ADGRE1, MAP2, CFLAR, AMBRA1, CDC42EP3, CTBP2, BMAL1, ESD, ACACA, GNAL, ATXN1, ANAPC5, CHRM3, NRG3, ATP5F1A, NFKB2, PDE2A, IL1R1, ACO1, ANGPT1, CHUK, ATG13, FYB1, CD44
Column: 13148_2024_1683_MOESM11_ESM.xlsx-Hypermethylated-Molecules

Genes (25): ADGRG7, CHUK, PDE4D, ETS1, EDNRA, IL1R1, GAB2, LPAR3, NFKB2, GPR55, CHRM3, ITGAE, EIF4G3, GNAL, NLRC4, PIK3C3, CD44, LPAR6, ATG13, CLOCK, CNGA1, CTBP2, MDH2, IL19, ATP5F1A
Column: 13148_2024_1683_MOESM11_ESM.xlsx-Hypermethylated-Unnamed_4

Genes (25): OGDH, CHRM3, CTBP2, NCK1, ATP5F1A, PDE4D, IL18R1, LPAR3, FGFRL1, CNGA1, PTEN, IL15, GNAL, LRRC8B, NFKB2, LPAR6, GAB2, KAT6B, IL1R1, PRKACB, TSEN2, PIK3C3, NLRC4, CPT1A, NOD1
Column: 13148_2024_1683_MOESM11_ESM.xlsx-Hypermethylated-Unnamed_5

Genes (24): OPTN, PIK3C3, GPER1, LRRC8C, PRKACB, IL1R1, DLK1, LPAR6, RHOA, MTMR3, TCF4, NUP50, CHUK, MRTFA, IL15, CYSLTR2, NFKB2, GLRX2, PLD1, PIP5K1C, SP1, CLOCK, GNAL, TREM1
Column: 13148_2024_1683_MOESM11_ESM.xlsx-Hypermethylated-Unnamed_6

Genes (20): ITGAE, NDUFS2, PLD1, SP1, TSC1, MIP, GPD2, CPT1A, PRKACB, P2RY12, RHOA, FGFRL1, EDNRA, NFKB2, PIP5K1C, IL18R1, PTEN, CNGA1, PDK1, PIK3C3
Column: 13148_2024_1683_MOESM11_ESM.xlsx-Hypermethylated-Unnamed_7

Genes (15): CYSLTR2, PPP1R12B, PLD1, NR1H4, TCF4, GAB2, PDE2A, IL1R1, NFKB2, RPS9, NDUFS2, PIK3C3, PRKACB, RHOA, KAT6B
Column: 13148_2024_1683_MOESM11_ESM.xlsx-Hypermethylated-Unnamed_8

Genes (17): PDE4D, PTEN, NRF1, SP1, TEC, RHOA, PPARA, TAS2R1, ITGAE, EDNRA, TSC1, PRKACB, GPER1, KLF5, NFKB2, SMARCA2, OGDH
Column: 13148_2024_1683_MOESM11_ESM.xlsx-Hypermethylated-Unnamed_9

Genes (12): PRKACB, RHOA, GPR55, TCF4, GNAL, TSC1, PIK3C3, ULK1, NR1H4, TAS2R16, MAP3K13, SP1
Column: 13148_2024_1683_MOESM11_ESM.xlsx-Hypermethylated-Unnamed_10

Genes (10): HCAR1, TSC1, SLC10A1, ULK1, GPER1, SEMA5A, PTEN, PPP1R12B, NFKB2, PDK1
Column: 13148_2024_1683_MOESM11_ESM.xlsx-Hypermethylated-Unnamed_11

Genes (6): PDE2A, GPR55, PRKACB, PTPN13, ITGAE, PPARA
Column: 13148_2024_1683_MOESM11_ESM.xlsx-Hypermethylated-Unnamed_12

Genes (6): SP1, LPAR3, PDE4D, PTEN, HCAR1, PTPRD
Column: 13148_2024_1683_MOESM11_ESM.xlsx-Hypermethylated-Unnamed_13

Genes (5): SP1, PIK3C3, TCF4, P2RY12, LPAR6
Column: 13148_2024_1683_MOESM11_ESM.xlsx-Hypermethylated-Unnamed_15

Genes (16): ITCH, IL12RB1, HAMP, CSNK2A1, ASIC3, SORD, ATM, FASLG, AMHR2, GHR, HMBS, BCL2, CASR, CSAD, ATP2B4, CD8A
Column: 13148_2024_1683_MOESM11_ESM.xlsx-Hypomethylated-Molecules

Genes (15): IL2RG, PDGFRB, ATP2C1, UROS, BCL2, BRCA1, CD14, EIF2AK2, PTPN1, LATS2, IL23A, CALHM3, HAVCR1, FGF2, IL12RB1
Column: 13148_2024_1683_MOESM11_ESM.xlsx-Hypomethylated-Unnamed_4

Genes (15): PDGFRB, CASR, MOB1A, CSNK2A1, IL12RB1, LATS2, SLC11A1, PIK3R5, LTA, GHR, BRCA1, SOCS5, CHRNA6, FRS2, PCNA
Column: 13148_2024_1683_MOESM11_ESM.xlsx-Hypomethylated-Unnamed_5

Genes (13): PDCD1, SMAD4, GNL3, LATS2, FGF2, IL12RB1, IL2RG, CATSPER2, SLC11A2, RORA, PIK3R5, GTF2B, TYK2
Column: 13148_2024_1683_MOESM11_ESM.xlsx-Hypomethylated-Unnamed_6

Genes (12): IL20RA, SMAD4, TEAD4, KCNN2, RUNX3, FZR1, HOXA10, PIK3R5, ZNF350, LTA, TYK2, JMY
Column: 13148_2024_1683_MOESM11_ESM.xlsx-Hypomethylated-Unnamed_7

Genes (7): KLF17, TFRC, LPAR6, IL2RG, PIK3R5, PCNA, TYK2
Column: 13148_2024_1683_MOESM11_ESM.xlsx-Hypomethylated-Unnamed_8

Genes (5): PKD1L3, PDGFRB, PIK3R5, RUNX3, TYK2
Column: 13148_2024_1683_MOESM11_ESM.xlsx-Hypomethylated-Unnamed_9

Genes (5): SOCS5, TP53INP1, PKD2L1, TYK2, PIK3R5
Column: 13148_2024_1683_MOESM11_ESM.xlsx-Hypomethylated-Unnamed_10

Genes (5): TYK2, SMAD4, RNF125, SCN5A, TRIM29
Column: 13148_2024_1683_MOESM11_ESM.xlsx-Hypomethylated-Unnamed_11

Paper: PMC11193236 (part 2 of 2)
